Paper: PMC12114325
Gene lists read by software from the paper's tables and supplementary files (Rummagene). Names were converted to human gene symbols, whatever the organism studied; row order is not kept.

Column: pharmaceuticals-18-00648.nxml-Table_1-Genes
Genes (10): ACE, ADRA1A, ADRA1B, ADRA2A, ADRB1, ADRB2, AGTR1, CA1, CA2, PPARG
